Gene lists read by software from the paper's tables and supplementary files (Rummagene). Names were converted to human gene symbols, whatever the organism studied; row order is not kept.

Genes (80): PIBF1, TTC21B, TXNDC15, KIF7, MKS1, DNAJB11, NEK8, B9D1, ANKS6, IFT27, AHI1, IFT172, CEP164, KATNIP, BBS7, MKKS, SDCCAG8, ARL3, TMEM237, BBS12, GLIS2, TMEM231, OFD1, PKHD1, ALG9, CEP120, TMEM138, CC2D2A, CSPP1, ARMC9, NPHP1, BBS2, RPS6KA5, BBIP1, BBS9, B9D2, NPHP4, INVS, SLC41A1, CEP55, CFAP418, RPGRIP1L, ATXN10, TTC8, INPP5E, CEP104, SCAPER, IQCB1, CPLANE1, BBS4, KIF14, CEP41, MAPKBP1, BBS1, NPHP3, DCDC2, TCTN2, IFT74, WDPCP, ALDH3A2, BBS5, BBS10, ARL6, LZTFL1, IFT140, CEP83, WDR19, GANAB, KIAA0586, CEP290, ZNF423, TMEM67, PKD1, TRIM32, SUFU, PKD2, XPNPEP3, POC1B, DZIP1L, TCTN1
Column: DataSheet1.docx-0-Human_cystic_kidney_disease_associated_genes
Caption: Click here for additional data file

Paper: PMC10226271
